Paper: PMC5751837
Gene lists read by software from the paper's tables and supplementary files (Rummagene). Names were converted to human gene symbols, whatever the organism studied; row order is not kept.

Column: jcp-22-203.nxml--RBP
Caption: angiogenesis, and activating metastasis.17 Representative roles of RBPs in cancer development are summarized in **Table 1**  Role of aberrantly deregulated RBPs in human cancersESRP1/2IGF2BP3LIN28A/BQKIHuRSAM68hnRNPHLARP4BeIF4ETIA1/TIARCELF1RBP2LARP6IGF2BPshnRNPE1UNR/CSDE1RBM47LIN28FXR1
Genes (10): CELF1, FXR1, HNRNPH1, IGF2BP3, LARP4B, LARP6, LIN28A, QKI, RBM47, RBP2
